Paper: PMC4992155
Gene lists read by software from the paper's tables and supplementary files (Rummagene). Names were converted to human gene symbols, whatever the organism studied; row order is not kept.

Column: ncomms12564.nxml--Gene
Caption: versus soft matrix conditions; the differential mRNA expression of 7 genes was statistically significant (**Table 1**)  Matrix stiffness-regulated cell adhesion and ECM moleculesMMP9ITGA6CTGFMMP12SPP1MMP16MMP11VCAM1ADAMTS8CLEC3B
Genes (10): ADAMTS8 CCN2 CLEC3B ITGA6 MMP11 MMP12 MMP16 MMP9 SPP1 VCAM1
